Paper: PMC8753873
Source: Rummagene, which extracts columns of genes from supplementary tables. Genes are given as human symbols even where the study used another organism, and not in the table's order.

Column: 12986_2021_Article_634.nxml--Associated_gene_name
Caption: P valus less than 0.05. General informations of these lncRNAs were listed in Table **1**  The details of top 20 up-reguated and down-regulated lncRNAs under oleic acid treatment by RNA sequencingMRPS18BNDRG1MEAF6SELENBP1TBCDEXOSC9BACH1HDGFPRR5LKCNQ1UBAP2AMBRA1PPIACLPTM1LCLIC3AACS
Genes (16): AGA AHCTF1 ARHGAP9 BACH1 COPE CSNK1G3 HIC1 IGF2BP3 MAPKAP1 MEAF6 MRPL20 SEC14L1 SHTN1 SLAIN2 WIPF2 ZBTB37

Column: 12986_2021_Article_634.nxml--Associated_gene_name_1
Genes (16): AACS AMBRA1 BACH1 CLIC3 CLPTM1L EXOSC9 HDGF KCNQ1 MEAF6 MRPS18B NDRG1 PPIA PRR5L SELENBP1 TBCD UBAP2
